Paper: PMC12627479
Source: Rummagene, which extracts columns of genes from supplementary tables. Genes are given as human symbols even where the study used another organism, and not in the table's order.

Column: 41598_2025_Article_24447.nxml-Table_1-Gene_name
Genes (7): BRCA1, GAPDH, IRAK1, SOCS1, STING1, TRAF6, VHL
